Paper: PMC13704553
Gene lists read by software from the paper's tables and supplementary files (Rummagene). Names were converted to human gene symbols, whatever the organism studied; row order is not kept.

Column: v1.xml-Table_1-Caregiver
Genes (14): C5, TBL1XR1, SUPT20H, C4A, PLAC8, C7, C9, C6, C2, POLR3H, NUCLEOLIN, C12orf57, BBS9, C3
